Gene lists read by software from the paper's tables and supplementary files (Rummagene). Names were converted to human gene symbols, whatever the organism studied; row order is not kept.

Genes (32): ACTA2 CD19 PLOD2 SNAI1 VSIR ANPEP CD68 LAMA3 VEGFA CD40LG CCL22 CD3D CD74 CLEC14A MS4A2 PRF1 FPR1 HLA-A CXCL5 CA9 MX1 CEACAM8 CD28 ALOX15B FOXP3 NOS3 IFNG CD274 PDCD1 CD8A LAMP3 FN1
Column: CAM4-13-e7175-s001.docx-0-Gene

Genes (31): KDR ALOX5 CD3E IL2RA PRG2 POSTN BST2 MMRN2 GZMA CXCL9 CD80 CD163 CD86 ARG1 CMA1 CD274 ADAMTS4 VEGFB CD40 MYBL2 CD8B FPR2 HLA-B VSIR HLA-DMA CD83 MMP9 COL1A1 SNAI2 LAMB3 CD276
Column: CAM4-13-e7175-s001.docx-0-Gene_1

Genes (30): CA4 CCR7 HLA-C LAMC2 CD3G MMP2 ANGPT1 VEGFC LILRB2 GZMA FAP COL1A2 GZMB FLT1 CPA3 PTGS1 CXCL10 ADAMTS5 CD8A CD79A TWIST1 CD33 CD83 CTLA4 MX2 KLF2 HLA-DMB TNFSF4 CSF1R BUB1
Column: CAM4-13-e7175-s001.docx-0-Gene_2

Genes (29): COL1A1 CREB5 TWIST2 CTSG LAG3 CD40 TAL1 TNC CCL8 GZMH CD247 VCAM1 HLA-DOA PDGFC FCGR1A ICOS CD79B CD34 MMP1 HLA-E COL4A1 PLK1 CXCL11 GZMB LOX OAS1 MME ICOSLG ANGPT2
Column: CAM4-13-e7175-s001.docx-0-Gene_3

Genes (24): PRF1 CXCL8 MMP3 PDCD1LG2 HLA-DOB COL1A2 OASL CSF3R FUT4 ELN CD2 ZEB1 CXCR5 TNFRSF9 CCR7 COL3A1 NKG7 TPSAB1 TNFSF9 S100A12 GATA2 TEK HLA-F VWF
Column: CAM4-13-e7175-s001.docx-0-Gene_4

Genes (20): OAS3 CDH5 BTLA CXCR2 HLA-DPA1 CD27 CD6 HDC CD70 CXCR1 SIGLEC5 IL10 FSCN1 COL5A1 VWF HLA-G ZEB2 TIGIT VTN MMP12
Column: CAM4-13-e7175-s001.docx-0-Gene_5

Genes (17): HLA-DPB1 CD80 HAVCR2 TNFRSF10C ITGAM MR1 FLT1 CXCR2 KIT MMP7 CDH5 COL11A1 CCL17 ISG15 MMRN1 CDH2 LGALS7
Column: CAM4-13-e7175-s001.docx-0-Gene_6

Genes (13): LGALS9 TGFB1 HLA-DPB1 FCAR COL11A1 TNFRSF10C TIGIT CD86 MPO CCL19 MMP11 PGF ENG
Column: CAM4-13-e7175-s001.docx-0-Gene_7

Paper: PMC11004905
